Paper: PMC12789528
Gene lists read by software from the paper's tables and supplementary files (Rummagene). Names were converted to human gene symbols, whatever the organism studied; row order is not kept.

Column: 41467_2025_64954_MOESM13_ESM.xlsx-SD11-Supplementary_Data_11_Case-Case_GWAS_genes; 41467_2025_64954_MOESM13_ESM.xlsx-SD11-Unnamed_1
Genes (29): ASCL2, BRSK2, C11orf21, CARS1, CD81, CDKN1C, CTSD, IFITM10, IGF2, INS-IGF2, KCNQ1, KRTAP5-2, KRTAP5-4, KRTAP5-5, MOB2, MRGPRE, MRGPRG, NAP1L4, PHLDA2, SIGIRR, SLC67A1, SYT8, TNNI2, TNNT3, TOLLIP, TRPM5, TSPAN32, TSSC4, ZNF195

Column: 41467_2025_64954_MOESM13_ESM.xlsx-SD11-Unnamed_8
Genes (30): ASCL2, BRSK2, C11orf21, CARS1, CD81, CDKN1C, CTSD, FNDC3A, IFITM10, IGF2, INS-IGF2, KCNQ1, KRTAP5-2, KRTAP5-4, KRTAP5-5, MOB2, MRGPRE, MRGPRG, NAP1L4, PHLDA2, SIGIRR, SLC67A1, SYT8, TNNI2, TNNT3, TOLLIP, TRPM5, TSPAN32, TSSC4, ZNF195
